Source: Rummagene, which extracts columns of genes from supplementary tables. Genes are given as human symbols even where the study used another organism, and not in the table's order.

Genes (8): PRKAG2, MYH7, CSRP3, MYH6, JUP, LMNA, SCN5A, RBM20
Column: 414_2020_Article_2394.nxml--Gene
Caption: detected in 9 and ultra-rare variants in 8 of the 80 genes, respectively (Table **2**)  Summary of variants identified in sudden infant death syndrome casesSCN5ARBM20CSRP3MYH6JUPMYH728.7PRKAG2LMNA

Genes (77): TPM1, TCAP, RBM20, LDB3, AKAP9, FKTN, CACNA1C, GATAD1, SCN4B, KCNJ2, CALR3, ANK2, PLN, BAG3, ABCC9, TNNT2, RANGRF, SGCD, MYBPC3, DPP6, PRDM16, CRYAB, ACTN2, MYLK2, MYPN, MIB1, LAMA4, KCNE1, SCN5A, CACNA2D1, TNNI3, DES, TMEM43, SNTA1, DTNA, FHL2, CASQ2, TGFB3, CACNB2, HCN4, KCNE2, RYR2, PKP2, MYOZ2, KCNQ1, VCL, DSP, SCN3B, TTN, MYL2, CALM1, EYA4, TNNC1, ANKRD1, CAV3, SDHA, ACTC1, KCND3, KCNH2, TRDN, KCNJ8, KCNJ5, CSRP3, MYH6, PRKAG2, DSG2, GPD1L, KCNE3, MYL3, JPH2, JUP, TMPO, NEXN, LMNA, TXNRD2, SCN1B, PDLIM3
Column: 414_2020_2394_MOESM1_ESM.xlsx-Supplement_1-Unnamed_1
Caption: filtered for aberrations in genes associated with cardiac channelopathies and cardiomyopathies (n = 80, **supplemental data**)  (XLSX 11.7 kb)

Paper: PMC7782403
